Gene lists read by software from the paper's tables and supplementary files (Rummagene). Names were converted to human gene symbols, whatever the organism studied; row order is not kept.

Genes (56): PON1, MAOA, SLC10A1, ADRB2, CYP2C18, GRK5, VKORC1, UGT2B10, SLC22A8, CYP2D6, CYP3A5, CYP3A43, UGT2B4, ABCC1, ABCB11, HTR2A, CYP4F2, CYP2C19, CYP2C9, CBR1, UGT1A6, SLC22A3, PON3, SLC6A4, UGT1A4, GRK4, ABCC2, FMO3, SLC22A2, SLCO1A2, ABCB1, ADRA2C, CYP2E1, ABCG2, SLC22A1, CES1, CYP3A4, UGT1A1, CYP1A1, SLCO1B1, HMGCR, UGT2B7, AKR1C2, CYP1A2, CYP2C8, AKR1C1, ABCC3, UGT1A9, FMO1, SLC22A6, CYP2B6, SLCO2B1, SLCO1B3, ADRB1, MAOB, SLC15A1
Column: 12967_2025_6782_MOESM2_ESM.xlsx-STable3-Unnamed_1

Genes (55): GRK4, SLC15A1, UGT1A9, SLC22A3, HMGCR, CYP2C8, CYP2C19, SLC10A1, ABCB11, SLC22A2, ABCC1, MAOA, CYP2C9, CYP4F2, CYP3A5, ABCB1, HTR2A, SLCO1B3, ABCC2, UGT1A3, SLCO1A2, ABCC3, UGT2B7, SLC6A4, AKR1C2, CES1, CYP2B6, CYP3A43, CYP2D6, CYP3A4, SLCO2B1, FMO3, UGT1A1, AKR1C1, UGT1A6, MAOB, CYP2E1, CBR1, ABCG2, SLCO1B1, UGT2B4, CYP1A2, GRK5, PON3, SLC22A8, ADRB1, PON1, UGT2B10, VKORC1, FMO1, SLC22A1, SLC22A6, ADRB2, CYP1A1, ADRA2C
Column: 12967_2025_6782_MOESM2_ESM.xlsx-STable8-Unnamed_1

Genes (54): SLCO1B3, CYP1A2, GRK4, FMO1, UGT1A9, VKORC1, GRK5, ABCB11, ADRA2C, UGT1A1, CYP2C9, SLC10A1, UGT2B7, CYP2C8, SLCO2B1, AKR1C2, CBR1, PON3, PON1, HTR2A, CYP2E1, CYP2B6, SLCO1A2, SLC22A2, ABCC1, ADRB1, ABCB1, CYP3A5, SLC22A8, CYP2D6, UGT2B4, UGT1A6, CYP2C19, SLCO1B1, ABCG2, AKR1C1, ABCC3, FMO3, SLC15A1, CYP3A43, SLC22A3, SLC22A1, CYP3A4, MAOA, MAOB, UGT2B10, SLC22A6, CES1, CYP4F2, HMGCR, ABCC2, ADRB2, CYP1A1, SLC6A4
Column: 12967_2025_6782_MOESM2_ESM.xlsx-STable8-Unnamed_2

Genes (57): CYP2C19, AKR1C2, CYP1A1, HTR2A, UGT1A6, ABCG2, CYP2D6, MAOB, PON3, SLC22A2, SLC22A8, AKR1C1, CYP3A4, CYP1A2, SLCO1A2, HMGCR, CYP2C18, ADRA2C, FMO1, UGT2B10, UGT1A9, UGT1A4, SLCO1B1, UGT1A1, SLC22A3, ABCC1, SLCO1B3, SLC22A1, CYP2B6, CYP2E1, CYP4F2, UGT1A3, CES1, GRK5, GRK4, CYP2C8, FMO3, ABCC3, ABCB1, VKORC1, SLC15A1, MAOA, ABCC2, SLCO2B1, ADRB2, UGT2B7, ADRB1, PON1, SLC10A1, UGT2B4, CBR1, CYP3A5, CYP3A43, ABCB11, SLC6A4, SLC22A6, CYP2C9
Column: 12967_2025_6782_MOESM2_ESM.xlsx-STable9-Unnamed_15

Paper: PMC12220086
